Paper: PMC8154588
Source: Rummagene, which extracts columns of genes from supplementary tables. Genes are given as human symbols even where the study used another organism, and not in the table's order.

Column: 41388_2021_Article_1781.nxml--SWI_SNF-deficiency
Caption: proteins identified a number of promising genes for targeted therapy of SWI/SNF-mutant cancers (Table **2**)  Synthetic lethal interactions and chemical tools for the targeted therapy of SWI/SNF-mutant cancersSMARCA4ACTBARID2CDK4/6Aurora AOxPhosBETEZH2ARID1APARPPI3K/AKTATRAbl, Src, c-KITGCLCHDAC6SMARCC1SMARCA2PBRM1SMARCB1HDACBRD9MDM2/4UBE2CSS18-SSXKDM2B
Genes (16): ACTB ARID1A ARID2 ATR BRD9 EZH2 GCLC HDAC6 HDAC9 KDM2B PBRM1 SMARCA2 SMARCA4 SMARCB1 SMARCC1 UBE2C
